Gene lists read by software from the paper's tables and supplementary files (Rummagene). Names were converted to human gene symbols, whatever the organism studied; row order is not kept.

Genes (1162): AAGAB, AARS2, ABCD1, ABCF1, ABL1, ABRACL, ABTB3, ACAA2, ACD, ACP6, ACP7, ACTL6A, ADAM15, ADAMTS1, ADCY3, ADGRA3, ADI1, ADK, ADO, ADORA2B, AGBL5, AGR2, AHCY, AHCYL2, AIP, AK2, AKAP1, AKT1S1, ALDH1A1, ALDH3A2, ALDH4A1, ALDH6A1, ALG3, AMIGO2, ANGEL1, ANK3, ANKRD1, ANKRD52, ANKS6, ANLN, ANP32A, ANPEP, ANTXR1, ANXA5, AOX1, AP1M1, AP1M2, AP2S1, APBB1, APEX1, APH1A, API5, ARAF, ARHGAP1, ARHGAP19, ARHGAP22, ARHGAP23, ARHGDIB, ARHGEF5, ARL2, ARL4C, ARMC6, ARMCX2, ARSJ, ARV1, ASNS, ASXL1, ATF3, ATF7, ATG4B, ATG9A, ATM, ATOSB, ATP10D, ATP1B3, ATP5F1C, ATP5F1D, ATP5ME, ATXN7L3B, AURKA, AVPI1, AXL, B3GALT6, B4GALT2, B4GALT3, BABAM2, BACE1, BAZ2A, BCL9, BDH2, BLMH, BLOC1S5, BMS1, BNC1, BOLA3, BRD7, BTBD2, BTG2, BTRC, BZW2, C1QTNF6, C1orf216, C22orf39, C2CD2, C8orf33, C9orf40, CABIN1, CABLES2, CALCOCO2, CAP1, CARNMT1, CASP2, CASP6, CAV1, CBX5, CCDC59, CCL28, CCL3, CCL5, CCNB1, CCNB1IP1, CCND2, CCNDBP1, CCNF, CCNG1, CCNJL, CD151, CD276, CD68, CDA, CDC23, CDC25A, CDC25B, CDCA7L, CDH13, CDIP1, CDK4, CDK6, CENPF, CENPN, CENPO, CEP41, CEP68, CEP85, CERS2, CERS5, CERS6, CFL1, CHAF1A, CHCHD6, CHCHD7, CHEK1, CHMP3, CHMP7, CHPT1, CHRAC1, CHST11, CHST14, CHST3, CIC, CKS2, CLCA2, CLN6, CLUH, CMTR1, CNN3, CNNM3, CNOT6, COA1, COA4, COA7, COL4A2, COL6A3, COMMD9, COPS7B, COPZ1, COQ2, COQ9, COX14, COX20, COX7A2L, CPA4, CREB3L2, CRTAP, CRTC3, CSF2, CSF3, CTDSP1, CTDSP2, CTDSPL, CTSC, CTSH, CUEDC1, CXCL10, CXCL3, CYB5B, CYB5D1, CYB5R3, CYBRD1, CYREN, DAB2, DBNDD1, DCAF1, DCAF12, DCTPP1, DDX21, DDX31, DDX39A, DEK, DENND4B, DEPDC1B, DESI1, DGAT1, DGKZ, DGLUCY, DHCR24, DHRS9, DHX34, DHX37, DIAPH1, DIMT1, DIXDC1, DKC1, DKK1, DMAC2, DNAJC14, DNAJC9, DNMT1, DOCK8, DOT1L, DPYSL3, DTNB, DTX3, DTYMK, DUT, DYNC2H1, DYRK1B, DYRK3, DYSF, EARS2, EEF1G, EEF2K, EEFSEC, EFEMP1, EFEMP2, EFHD2, EFNB1, EGR1, EHMT2, EI24, EIF2AK4, EIF2B1, EIF2D, EIF3H, EIF4EBP1, ELK1, ELK3, ELP5, EMP2, EMP3, ENG, ENGASE, ENTREP3, EPAS1, EPCAM, EPDR1, EPHA1, EPHB2, EPSTI1, EREG, ERGIC1, ERLIN1, ERP29, ESRRA, ETS1, EVI5L, EVL, EXOSC2, EYA2, EZH2, FAH, FAM120AOS, FAM171A1, FAM204A, FAM20B, FAM89B, FANCI, FARSB, FAT2, FBL, FBN2, FBRSL1, FBXL7, FBXO10, FBXO32, FBXO41, FBXW4, FEM1A, FEN1, FERMT1, FGFR1, FGFR2, FGFRL1, FHL2, FIGNL1, FKBP1B, FKBP8, FLOT2, FLRT2, FLYWCH1, FMNL3, FOSL1, FOXG1, FOXM1, FOXN3, FOXP1, FRAS1, FSCN1, FST, FUBP3, FUT4, FUT6, FUT8, GALNT10, GALNT14, GALNT7, GAPDH, GCNT3, GDAP1, GDF15, GEMIN5, GEN1, GET3, GGCT, GGH, GJB2, GLIS2, GLRX3, GLRX5, GLTP, GMFB, GMNN, GNAI2, GNAL, GNPDA1, GOLIM4, GORASP2, GOSR1, GPAA1, GPHN, GPR160, GPR68, GPSM2, GPX3, GRK6, GRN, GSDMC, GSPT2, GSTCD, GTF3C6, GYG1, H2AZ1, HADHA, HAUS4, HBEGF, HDAC1, HEBP1, HES1, HIP1, HIRA, HMBS, HMG20A, HMGA1, HMGB2, HMGN4, HMOX1, HNRNPUL1, HPRT1, HS3ST1, HS3ST2, HS6ST1, HSD17B10, HSF1, HTRA1, HUWE1, HYOU1, ICA1, ICAM1, ID1, IFI44L, IFIT1, IFRD2, IFT46, IFT57, IGFBP2, IGFBP4, IGFBP6, IGSF3, IL17C, IL17RC, IL1RN, IL20RB, IL23A, IL24, IL33, IL6, IL6R, IMP4, IMPDH1, IMPDH2, INCENP, INF2, INPP5D, INTS7, INTS9, IPO4, ISG20L2, ISY1, ISY1-RAB43, ITGB5, IVL, JADE2, JAG1, JAG2, JARID2, JPH1, JRK, KATNB1, KCTD1, KCTD15, KIF1C, KIF22, KITLG, KLF8, KLHDC3, KLHDC8B, KMT5A, KRT4, KRT5, KRT72, KRT75, L3MBTL2, LCP1, LDHA, LDHB, LIMD2, LIMK1, LITAF, LMAN1, LMAN2L, LMBR1L, LMCD1, LMNB2, LNPEP, LPAR3, LPCAT1, LPCAT3, LPXN, LRFN4, LRIG1, LRP3, LRP8, LRRC20, LRRC40, LRRC8A, LRRC8D, LRRN1, LSM2, LSM5, LTA4H, LTBP2, LTBP3, LY6E, LYPLA2, LYPLAL1, MACROH2A2, MAD2L2, MAF, MAF1, MAGED1, MAGT1, MAK16, MAMDC2, MAN2A2, MANF, MAP3K11, MAP3K3, MAPK13, MAPKAP1, MAPKAPK3, MAPKBP1, MARVELD1, MARVELD2, MAZ, MBD3, MBD6, MCCC2, MCFD2, MCM2, MCM3, MCM4, MCM5, MCM6, MCM7, MCRIP1, MCUB, MDC1, MECOM, MECR, MED16, MEGF8, MEGF9, MEIS1, MET, METAP1, METTL8, MEX3A, MEX3C, MFAP2, MFHAS1, MFN2, MGME1, MICB, MIDEAS, MIEF1, MIER2, MIGA2, MIS18BP1, MISP, MKI67, MKKS, MLEC, MLLT1, MLXIP, MMP2, MMS19, MN1, MOAP1, MOB3B, MOCOS, MON1A, MON1B, MOV10, MRPL10, MRPL11, MRPL12, MRPL23, MRPL24, MRPL3, MRPS12, MRPS2, MRRF, MRTFA, MSN, MT1G, MT1X, MTA2, MTCL2, MTFP1, MTHFD1, MTPN, MTRFR, MTURN, MX2, MYADM, MYBBP1A, MYC, MYL6B, MYO10, MYO19, NAA50, NAA60, NABP2, NASP, NAT10, NAV1, NCAPD2, NCAPD3, NCAPG2, NCAPH2, NCDN, NCKAP5L, NCOR2, NCS1, NDC1, NDRG1, NDST1, NDUFAF4, NDUFAF8, NECTIN1, NELFCD, NENF, NEO1, NETO2, NFATC4, NFIA, NFIC, NFRKB, NHP2, NHSL1, NINJ1, NIPSNAP1, NKIRAS2, NLE1, NLGN2, NLRP2, NLRX1, NMB, NOC2L, NOL10, NOL6, NOLC1, NOM1, NOP16, NOP2, NOTCH1, NOTCH2, NOTCH3, NOTCH4, NPAT, NPM1, NPM3, NPRL2, NPRL3, NRIP1, NRIP3, NRP1, NRP2, NSA2, NSD2, NT5DC3, NUDCD2, NUMBL, NUP214, OAF, OASL, ODC1, OST4, OSTF1, OTUB2, OTX1, P2RY2, P2RY6, P3H2, PA2G4, PABIR2, PABPC4, PACS1, PADI1, PAGR1, PAICS, PAK4, PAPSS2, PARN, PARP1, PARP6, PARVB, PCCB, PCDHAC2, PCDHGA1, PCDHGA10, PCDHGA11, PCDHGA12, PCDHGA2, PCDHGA3, PCDHGA4, PCDHGA5, PCDHGA6, PCDHGA7, PCDHGA8, PCDHGA9, PCDHGB1, PCDHGB2, PCDHGB3, PCDHGB4, PCDHGB5, PCDHGB6, PCDHGB7, PCDHGC3, PCDHGC4, PCDHGC5, PCGF2, PCIF1, PCNA, PDF, PDPN, PDPR, PDRG1, PEA15, PEAR1, PEF1, PFAS, PFKFB3, PFKM, PGAP2, PGAP4, PGF, PHACTR4, PHB1, PHETA1, PHF19, PHF5A, PHF6, PHGDH, PHLDB1, PIGC, PIGQ, PIGR, PIK3CD, PIK3R2, PIP4K2A, PIP5K1A, PITPNM2, PITPNM3, PLAGL1, PLAT, PLAU, PLCD3, PLEK2, PLEKHA1, PLEKHM1, PLOD1, PMF1, PMF1-BGLAP, PMPCA, PNP, PNPLA6, PNPO, PODXL, POGLUT1, POGLUT3, POLA2, POLD1, POLD2, POLD3, POLE, POLE4, POLR1A, POLR1F, POLR2A, POLR2G, POLR3H, POMGNT2, POMT2, POP5, PORCN, POSTN, POT1, PPARD, PPIH, PPIP5K1, PPP1R11, PPP1R13L, PPP1R14B, PPRC1, PRC1, PREB, PRICKLE2, PRKACB, PRKAG1, PRKAR1A, PRKCE, PRKCH, PRMT3, PRMT6, PROCR, PROM2, PRPS1, PRR11, PRR5L, PRSS23, PSAT1, PSD4, PSMD5, PSME3IP1, PTGER4, PTHLH, PTMA, PTMS, PTPRG, PTPRS, PXDC1, PXDN, PXMP4, PYCR1, QDPR, QSOX2, R3HDM1, RAB21, RAB29, RAB38, RAC2, RACGAP1, RAE1, RALGDS, RANBP1, RAPGEF3, RARA, RARB, RARG, RAVER2, RBBP4, RBM23, RBM38, RCC2, REC8, REEP4, RFC2, RFC4, RFLNB, RGMB, RGP1, RHNO1, RHOBTB2, RIMS3, RIN1, RNASEH2A, RNASEH2B, RNASEL, RNF103-CHMP3, RNF44, ROBO4, ROGDI, RPAP1, RPL11, RPL13A, RPL14, RPL17, RPL22, RPL22L1, RPL23, RPL23A, RPL26, RPL27A, RPL32, RPL34, RPL35, RPL37, RPL41, RPL6, RPLP0, RPS10, RPS12, RPS18, RPS20, RPS23, RPS25, RPS29, RPS3, RPS6, RPS6KA4, RPSA, RPUSD1, RRAS, RRAS2, RRM1, RRM2, RRP12, RRP1B, RRS1, RSAD1, RSL1D1, RTL6, RTL8A, RTL8C, RUSF1, S100A2, S1PR5, SAAL1, SACK1A, SAFB2, SAMD12, SARNP, SCAMP3, SCAP, SCARA3, SCARB1, SCCPDH, SCMH1, SCRIB, SDC3, SDF2L1, SDK2, SDR39U1, SELENOP, SEMA3F, SEMA4A, SEMA4B, SERPINE1, SESN2, SETBP1, SGTA, SH2D5, SH3BGRL2, SH3GL1, SH3PXD2A, SHKBP1, SHMT1, SHMT2, SIDT2, SINHCAF, SIPA1, SIX1, SIX2, SIX3, SKI, SLC16A2, SLC1A4, SLC1A5, SLC25A10, SLC25A39, SLC26A2, SLC27A4, SLC29A1, SLC2A4RG, SLC35A4, SLC35B1, SLC38A5, SLC39A1, SLC43A2, SLC46A3, SLC48A1, SLC6A15, SLC6A9, SLC7A5, SLC7A8, SLC9A1, SLC9A6, SLC9B2, SLFN11, SLX4, SMARCD1, SMC2, SMC4, SMIM20, SMIM3, SMO, SMPD1, SMPD4, SMYD3, SNAI2, SNCA, SNCG, SNRPD1, SNRPD2, SNRPF, SNX1, SNX12, SNX15, SNX17, SOCS7, SORL1, SPAG5, SPDL1, SPG21, SPINT1, SPNS2, SPTBN2, SRC, SREBF2, SRM, SRPX, SRRD, ST6GAL1, ST6GALNAC1, STC1, STC2, STEAP3, STING1, STK35, STK36, STMN1, STOML2, STON2, STRAP, STRIP2, STX1A, SULF2, SUOX, SUPT6H, SURF4, SVIP, SYK, SYNGR2, SYNPO, SZRD1, TACC3, TARBP2, TARS2, TATDN2, TAX1BP3, TBC1D13, TBC1D2, TBC1D5, TBC1D7, TBCA, TBCK, TCF19, TCF3, TCF4, TCF7L1, TCOF1, TELO2, TENT4A, TESK1, TEX10, TEX264, TFCP2L1, TFDP2, TGFBI, TGFBR2, TGFBRAP1, TGIF2, THAP11, THBS1, THSD1, TIMELESS, TIMM10, TIMM21, TIMM9, TIMP3, TK1, TLN1, TMED1, TMED4, TMEM109, TMEM123, TMEM141, TMEM164, TMEM184B, TMEM237, TMEM245, TMEM25, TMEM250, TMEM45A, TMEM79, TMEM8B, TMEM94, TMPRSS11D, TMSB10, TMUB1, TMUB2, TNFAIP2, TNFRSF1A, TNFRSF21, TNFRSF6B, TNS4, TOM1L2, TOMM20, TOMM40, TOMM5, TOP2A, TOR3A, TP53I11, TP63, TPBG, TPD52, TPI1, TPST1, TPX2, TRAM2, TRANK1, TRAP1, TRAPPC1, TRERF1, TRIB3, TRIM14, TRIM26, TRIM47, TRIM59, TRIM6, TRIM62, TRIM68, TRIM7, TRIP13, TRIP6, TRPC4AP, TSEN15, TSN, TSPAN4, TSPAN5, TTC1, TTC19, TTC39C, TTC7B, TTI1, TTL, TTLL5, TUBA4A, TUBB, TUFT1, TXNIP, TYMS, UBE2D4, UBIAD1, UBP1, UBR7, UBXN2B, UCHL1, UCN2, ULBP2, UNC45A, UNG, UPP1, UQCC2, UQCC5, UQCRHL, UQCRQ, URB1, URB2, UROD, UROS, USP39, VAC14, VAMP2, VAMP3, VCL, VDR, VEGFC, VIM, VPS26C, VPS4A, VPS52, VTI1B, WDHD1, WDR3, WDR6, WDR83OS, WDTC1, WIZ, WSB2, WWP2, XBP1, XPO4, XPO7, XRCC6, YAF2, YKT6, YWHAZ, ZBTB47, ZBTB8A, ZDHHC12, ZDHHC16, ZDHHC4, ZDHHC8, ZFYVE26, ZHX2, ZNF142, ZNF282, ZNF37A, ZNF395, ZNF428, ZNF469, ZNF496, ZNF503, ZNF512, ZNF512B, ZNF592, ZNF672, ZNF692, ZNF74, ZWILCH
Column: FEB2-591-693-s002.xlsx-log2CPM_heatmap-GeneName
Caption: of predicted targets that were repressed compared to their isomiR counterparts (Fig. 2A,B, Table **S2**)  Table S2. First sheet: Gene expression profiling obtained in RNA sequencing after 72‐h overexpression of individual miR mimics (negative control miR‐Neg, canonical miR‐34a/b/c or miR‐449a/b/c, 5′‐isomiR‐34b or 5′‐isomiR‐449c) in proliferating primary HAECs (GSE77251) and analyzed using the edger package V 3.14.0 (see Materials and Methods)  Click here for additional data file

Paper: PMC5363356
